Source: Rummagene, which extracts columns of genes from supplementary tables. Genes are given as human symbols even where the study used another organism, and not in the table's order.

Genes (14): AFG2A, BRAF, CDKL5, GRIN2D, IRF2BPL, MED17, PCDH19, POGZ, PUM1, SCN2A, SCN3A, SMARCA2, STXBP1, SZT2
Column: CN-21-1646.nxml--Unnamed_1
Caption: **2**  Precision medicine in epilepsyGRIN2AKCNT1KCNQ2SCN1ASCN2ASCN8ATSC1, TSC2SLC2A1

Paper: PMC10514538
